Source: Rummagene, which extracts columns of genes from supplementary tables. Genes are given as human symbols even where the study used another organism, and not in the table's order.

Genes (12): ATM, BRIP1, ERCC3, FANCI, FANCM, MSH6, PALB2, PPM1D, RAD51D, RECQL4, SLX4, TSC2
Column: oncotarget-08-47064-s003.docx-0-Gene
Caption: The analysis revealed 23 pathogenic/likely-pathogenic mutations in 14 genes in 21/255 (8.2%) patients (**Supplementary Table 3**)

Paper: PMC5564544
